Paper: PMC7114126
Source: Rummagene, which extracts columns of genes from supplementary tables. Genes are given as human symbols even where the study used another organism, and not in the table's order.

Column: mmc2.xlsx-TGEVvsControl-Unnamed_7
Caption: Table. S2DRPs with a 1.5-fold change in different groups
Genes (15): HSPE1, MAPK9, VIM, NUCB1, MAPK1, HIPK3, ISCU, DTX3L, ACAT1, MAK, MAPK8, SON, HSP90AA1, MAPK14, ZBTB21

Column: mmc2.xlsx-TGEV_A9vsControl-Gene_names
Caption: Table. S2DRPs with a 1.5-fold change in different groups
Genes (54): HIPK3, ACAD9, CPD, HSPA9, NDUFB9, MAK, CTNND1, ANXA5, ZBTB21, TFAM, UQCRFS1, KCNK5, OCIAD1, ACKR3, STEAP1B, EPHA2, SGMS2, KIAA1217, MRPS34, GLS, NNT, NUCB1, MRM3, SPRY2, LETM1, ACTN4, ATP5IF1, NUCB2, MYH9, CLOCK, TUBA1C, GPRC5A, MRPL40, PPP1CB, ANXA2, STAM2, S100A10, FYN, NDUFAF3, VCL, SDC4, TUFM, LDHB, EEF2, ABL2, GRPEL1, DLG1, TOP1MT, CTNNA1, KIRREL1, CALM2, RCC1L, MRPS24, MRPS7

Column: mmc2.xlsx-TGEV_A9vsTGEV-Gene_names
Caption: Table. S2DRPs with a 1.5-fold change in different groups
Genes (54): SPRY2, NUCB1, MAPK8, GPRC5A, KIAA1217, NUCB2, MRPL40, TFAM, MRPS7, TNK2, CLOCK, ACTN4, KCNK5, HSPA9, CTNND1, MGME1, TOM1L1, ACAD9, EEF2, UQCRFS1, MAPK1, GRPEL1, MAPK9, MYH9, ZBTB21, ACKR3, NDUFAF3, KIRREL1, NDUFB9, TUFM, MAPK3, DLG1, RCC1L, MRPS34, MAK, VIM, S100A10, HSP90AA1, CPD, ACAT1, CTNNA1, ATP5IF1, ANXA5, CALM2, MAPK14, SGMS2, GLS, ARHGAP21, HSPE1, SON, SLC25A6, DTX3L, LETM1, EPHA2

Column: mmc2.xlsx-A9vsControl-Gene_names
Caption: Table. S2DRPs with a 1.5-fold change in different groups
Genes (54): SGMS2, NUCB2, VCL, ANXA2, PDLIM5, MAK, ACAD9, EPHA2, CALM2, NDUFAF3, TOP1MT, KIAA1217, HIPK3, LETM1, KIRREL1, LYN, LDHB, ISCU, MAPK3, SPRY2, HSPA9, MRPS34, PPP1CB, ACTN4, ACO2, TFAM, ARHGAP21, MRPL40, UQCRFS1, ATP5IF1, KCNK5, EEF2, ZBTB21, TOM1L1, ANXA5, MYH9, STEAP1B, CTNND1, GLS, COX7A2L, CLOCK, G6PD, DLG3, NDUFB9, S100A10, TUFM, NDUFA8, MRPS7, DLG1, SELENOO, CTNNA1, GPRC5C, NUCB1, GLUD1

Column: mmc4.xlsx-Dataset-Table_S4_GO_analysis_of_proteins_with_altered_phosphorylation_between_the_TGEV_A9_group_and_TGEV-infected_group; mmc4.xlsx-Dataset-Unnamed_3
Caption: Table. S4GO analysis of proteins with altered phosphorylation between the TGEV/A9 and TGEV-infected groups
Genes (53): CTNNA1, TNK2, MGME1, KIAA1217, UQCRFS1, GLS, ACKR3, MYH9, DLG1, HSPE1, MAK, GPRC5A, SGMS2, NDUFAF3, ZBTB21, CLOCK, CTNND1, ANXA5, GRPEL1, KCNK5, S100A10, CALM2, SLC25A6, MAPK9, SPRY2, MRPL40, VIM, MAPK3, CPD, MRPS34, NUCB1, KIRREL1, HSPA9, LETM1, ARHGAP21, SON, MAPK1, TOM1L1, ACAD9, EPHA2, MAPK8, DTX3L, ATP5IF1, ACAT1, NUCB2, MAPK14, TFAM, EEF2, NDUFB9, TUFM, MRPS7, ACTN4, HSP90AA1

Column: mmc1.xlsx-pig-quantitation-Unnamed_4
Caption: Table. S1Quantification of phosphoproteins identified by LC-MS/MS
Genes (468): SMPD2, NFXL1, MRPS7, MAPK14, RAB10, LRP6, AFDN, DNAJA2, ADGRL2, POR, GTF3C3, ERP29, PDLIM5, LDHB, HIPK3, ADAM10, SHC1, EZR, ATP8B1, SF3B4, PDF, CS, PREPL, NDUFB9, COX5B, ACKR3, HADH, WDR12, IDH3G, ATP5PO, PDHA1, CAV1, PTPN13, EIF2S2, NDUFA8, DLD, TMEM106B, SUCLG2, KCNJ5, TXNDC12, FYN, POLR2G, CAV2, UQCC2, NDUFB3, ABCC3, LRPAP1, VTI1B, COPA, HYOU1, SLC9A1, PARD3, RPL27, ZBTB21, LMBRD2, PAG1, RCC1L, POLDIP2, NECTIN2, PNMT, NADK2, PHB2, ANXA2, ISOC1, DHX8, RBBP4, ANXA1, MCU, FN1, MAGED2, ACTA1, UQCRFS1, C11orf52, NIT2, SH3GL2, TAGLN2, RAB7A, TUFM, SRC, ADAM9, KCNK5, RNH1, EPOR, MRPL40, TTYH2, CFL1, TPT1, EPHB4, ABCB7, PHB1, ABCB1, SLC25A6, ARHGAP35, HCCS, RPSA, UBE2G2, GATM, GAB1, COX4I1, EPS15L1, SND1, ACAD11, IL6ST, COQ9, EEF1D, F11R, HK1, SLC35E1, ACAD9, PABPC4, ACSF2, SRSF7, PPP1CB, STEAP1B, TXNRD2, LMNA, TLN1, PABPC3, LGALS1, TC2N, NNT, SOD2, ACADM, AP1AR, DLST, MINK1, ORAI1, MEMO1, PLXNA3, APLP2, FAM162A, TFAM, CPD, EPHA4, SMAGP, S100A10, ARRDC3, CALM2, TIMM44, TXN, H2BC5, PSMB5, WASL, MAGOHB, LGI3, FLRT2, ATXN2L, EEF1B2, PRKCD, SRSF1, TEC, MAGI1, YWHAZ, SNRPB, RIN1, MRM3, KIRREL1, MRPL24, PKM, SPTAN1, GPR19, ARHGEF5, GOT1, PDIA4, MAPK1, CYFIP2, EPS8L2, PLEKHA6, TPM3, EFHD1, SDCBP, DCBLD1, DTX3L, PSMA2, MAK16, MRPS24, TJP2, OAT, EPHA1, NDUFB4, RBM12B, CILK1, RAB2B, RFFL, MGME1, ECI2, EEF2, UQCRC1, HSP90B1, PDCD6IP, MDH2, PRDX1, STAM2, DBI, RIDA, SLC39A6, DHX9, TSFM, PDSS1, NCK1, NOD1, ACAT1, GLUD1, PIK3AP1, MAK, NUDT5, TRAP1, CLPP, MPZL2, VCL, ITGB4, SGMS2, CTNNA1, LAPTM4B, LAMTOR1, LRPPRC, IL13RA1, SLC25A35, GLS, IL1RAP, ATP5F1A, RPL3, DDX17, GFPT1, DDR2, VANGL1, PWP1, JAG1, MRPS34, ETFA, COX6B1, RPS21, DYNLL2, HS2ST1, MTNAP1, ITSN2, PRPF8, MET, CALR, NDUFAF3, GADD45GIP1, PTBP1, CXADR, RPL6, FAM20B, NT5DC2, PTPN6, DYRK2, PEAK1, FDX2, VIM, OCLN, HMBS, COX7A2L, GSK3B, HNRNPA1, H3-3A, AHCY, ELL2, INSR, SNRNP70, ARHGEF6, GFM1, SLC38A5, SELENOO, ATP5F1B, RPL35A, TYK2, ACADL, CD44, OCIAD1, ISCU, FAT1, HSPE1, UACA, PTRH2, MICALL2, AP2A1, HRH1, CPNE3, ATP5PB, ANTXR1, TNK1, SLC19A3, F2R, AK2, UMPS, CLDN4, RHOT1, ZDHHC3, STX12, TRMT1L, QRSL1, SDHAF2, RPL5, TOP1MT, PLEKHA7, HSPA5, KIAA1217, MAPK3, RPS3, FGFR4, EEF1A1, MAPK8, TFRC, ESYT1, IDH2, SSBP1, GRPEL1, DYNLL1, TPM1, CLOCK, RPS17, ACACA, CYSTM1, RPL34, ATP6V1A, SLC25A3, DLG1, MTO1, LETM1, RAB13, HADHA, RPS10, NUCB2, RPL23, IL4R, TNK2, LNPEP, CLDN1, MRPS26, HNRNPR, APIP, BCAT2, ARHGAP21, ACADSB, BAIAP2L1, SPRED1, MSN, TMPRSS11F, MPZL1, ALDH5A1, CCDC25, CDK5, EIF4A3, LYN, HSP90AA1, CRIM1, BCAR1, COX7C, BRK1, HNRNPF, SLC25A24, ABL2, VDAC1, TUBB4B, MAGEB10, ANXA6, ANXA5, VPS29, CGN, ALDH9A1, ERBB2, VDAC2, RPS13, ZNF207, SRSF9, SLC25A5, PSMC6, BMI1, NDUFS7, DLG3, RAB34, G6PD, HTR1B, GPRC5A, DDX3X, CDH2, ENO1, ACO2, ETFDH, AURKB, ANXA8, MAPK9, BCS1L, CTNND1, TMOD3, DYRK1B, ATP5IF1, LGALS3, MAGI3, SNRPD3, FLT1, MYH9, DNAL1, C5orf15, CAT, SUCLG1, SUCLA2, TAOK2, SDC4, MRPL11, RAB8A, ACTB, PTTG1IP, LMNB1, TUBA1C, ATP6V1E1, NDUFS6, SNU13, DSG2, SGMS1, LYRM1, HSPD1, PTPN11, EPHA2, CRKL, FGFR1, MATR3, CFAP263, HSP90AB1, FDPS, NME2, SERINC5, SDHB, SON, PGK1, ACTR3, RPL10A, SPRY2, ACTN4, RPL8, OGDH, PIK3R2, AFAP1L2, LAPTM4A, GOT2, EIF2B5, ALDH4A1, RPS7, NUCB1, HSPA9, NECTIN3, FH, SDHA, PSMB1, HNRNPH3, PTPRA, PLD3, PSMA6, SLC45A2, DDR1, GPRC5C, TOM1L1, RPLP0, SFT2D3, CLINT1, ITGA3, RAB35, ACADS, TES, PGAM2, VARS2, ABL1, ATP1A1, ITGB1, LDHA, STAT3

Column: mmc6.xls-interaction-Table_S6_phosphoproteins_in_the_interaction_network
Caption: Table. S6Phosphoproteins in the interaction network
Genes (22): CTNND1, EEF2, MAPK1, MAPK3, ACAD9, UQCRFS1, DLG1, HSPE1, MRPS7, MRPL40, ANXA5, ACTN4, CTNNA1, NDUFAF3, MAPK9, TUFM, HSPA9, HSP90AA1, CALM2, GRPEL1, MAPK8, ZBTB21

Column: mmc6.xls-interaction-Unnamed_1
Caption: Table. S6Phosphoproteins in the interaction network
Genes (22): S100A10, MRPS7, ANXA5, MRPS34, HSP90AA1, TUFM, HSPE1, MYH9, CALM2, ACAT1, MAPK14, ZBTB21, SPRY2, CTNND1, NDUFB9, NDUFAF3, CTNNA1, EPHA2, SLC25A6, ACTN4, MAPK1, HSPA9
